Paper: PMC6776930
Gene lists read by software from the paper's tables and supplementary files (Rummagene). Names were converted to human gene symbols, whatever the organism studied; row order is not kept.

Column: Table_3.XLSX-sheet-Supplementary_table3_DEGs_associated_with_overall_survival_using_univariate_Cox_regression_model_with_p_0_01
Caption: associated with overall survival based on the univariate Cox regression model (P < 0.01, **Supplementary Table 3**)  DEGs associated with overall survival using univariate Cox regression model with p < 0.01  Click here for additional data file
Genes (130): ABHD17C ACSL5 ADAM28 ADAM9 ADAMTS12 AHNAK2 ANKRD22 ANLN ANO1 APOL1 ASAP2 BEX1 BMAL2 C19orf33 CAPG CDH11 CDH3 CEACAM6 CEP55 COL10A1 COL11A1 COL12A1 COL17A1 COL1A2 COL3A1 COL5A2 COL6A3 COMP CORO2A CTHRC1 CTSE CXCL5 DKK1 EDNRA EFNA5 EFNB2 ELAPOR1 EPHX2 ERO1A FAP FERMT1 FGD6 FN1 FOXQ1 FUT3 GABRP GALNT5 GJB2 GPRC5A GPX8 HK2 IFI27 IGF2BP3 IGFBP3 INHBA ITGA2 ITGA3 ITGB4 ITGB6 JPT1 KCNN4 KLK10 KRT19 LAMA3 LAMB3 LAMC2 LIPH LMO7 LONRF2 LY75 MALL MBOAT2 MCOLN3 MET MMP1 MMP11 MMP7 MSLN MST1R MUCL3 MXRA5 MYOF NECTIN4 NMU NQO1 NRCAM OAS1 OCIAD2 OSBPL3 PAK3 PLAC8 PLAT PLAU PLAUR PLEK2 PLPP4 PTK6 RHBDL2 RUNX2 S100A10 S100A11 S100A14 S100A16 S100A6 S100P SACK1D SCEL SDC1 SDR16C5 SEMA3C SERPINB5 SFN SLC25A45 SLC2A1 SLC6A14 SRPX2 STYK1 SULF2 TENT5C THBS2 TMC5 TMC7 TMPRSS4 TNFAIP6 TNS4 TOP2A TRIM29 TSPAN1 TSPAN8 VCAN

Column: Table_1.XLSX-Sheet1-supplementary_table1_234_DEGs_identified_by_integrated_analysis_using_Robust_rank_aggregation_RRA_method_with_p_0_05
Caption: 74 downregulated genes were identified after integrated analysis by robust rank aggregation (RRA) method (**Supplementary Table 1**)  234 DEGs identified by integrated analysis using Robust rank aggregation (RRA) method with p < 0.05  Click here for additional data file
Genes (231): ABHD17C ACADL ACSL5 ADAM28 ADAM9 ADAMTS12 ADH1B ADHFE1 AGR2 AHNAK2 ALB ALKAL2 ANKRD22 ANLN ANO1 ANPEP ANXA10 AOX1 APOL1 AQP12A AQP8 ASAP2 BACE1 BCAS1 BEX1 BLACAT1 BMAL2 BNIP3 BRSK2 BTG2 C19orf33 C5 CAPG CAPN8 CBFA2T3 CCDC69 CCL20 CD36 CDH11 CDH3 CEACAM1 CEACAM5 CEACAM6 CEP55 CLDN18 CLU COL10A1 COL11A1 COL12A1 COL17A1 COL1A1 COL1A2 COL3A1 COL5A2 COL6A3 COMP CORO2A CST1 CST2 CTHRC1 CTNND2 CTSE CTSK CXCL12 CXCL5 DKK1 DPP10 DPT DPYSL3 EDNRA EFNA5 EFNB2 EGF EGLN3 ELAPOR1 EPHX2 ERO1A ERO1B F8 FAM107A FAP FBN1 FBXO32 FERMT1 FGD6 FGL1 FHL2 FLRT2 FN1 FNDC1 FOXQ1 FREM1 FUT3 FXYD3 GABRP GALNT5 GAMT GCNT3 GJB2 GNMT GPRC5A GPX2 GPX8 GUCA1C HK2 IAPP IFI27 IGF2BP3 IGFBP3 IGFL2 IL22RA1 INHBA ITGA2 ITGA3 ITGB4 ITGB6 JPT1 KCNJ8 KCNN4 KLK1 KLK10 KRT19 LAMA3 LAMB3 LAMC2 LCN2 LIFR LIPH LMO3 LMO7 LONRF2 LY75 MALL MATN3 MBOAT2 MCOLN3 MET MLPH MMP1 MMP11 MMP7 MSLN MST1R MT1E MT1G MT1M MTMR11 MUCL3 MXRA5 MYOF NECTIN4 NMU NOX4 NQO1 NR5A2 NRCAM NRG4 NUCB2 OAS1 OCIAD2 OR8D4 OSBPL3 PAIP2B PAK3 PDIA2 PDK4 PDZK1 PLAC8 PLAT PLAU PLAUR PLEK2 PLPP4 POSTN PTK6 RBPJL RGN RHBDL2 RUNX2 S100A10 S100A11 S100A12 S100A14 S100A16 S100A6 S100P SACK1D SCEL SDC1 SDR16C5 SEMA3C SERPINB5 SERPINI2 SFN SIDT2 SLC16A12 SLC17A4 SLC25A45 SLC2A1 SLC39A5 SLC43A1 SLC44A4 SLC4A4 SLC6A14 SLC7A2 SLPI SRPX2 STYK1 SULF1 SULF2 SYTL2 TCN1 TENT5C TFF1 THBS2 TMC5 TMC7 TMED6 TMEM45B TMPRSS4 TNFAIP6 TNS4 TOP2A TRHDE TRIM29 TRIM31 TSPAN1 TSPAN8 TTN UGT1A6 VCAN
